Paper: PMC9243125
Source: Rummagene, which extracts columns of genes from supplementary tables. Genes are given as human symbols even where the study used another organism, and not in the table's order.

Column: 41525_2022_310_MOESM2_ESM.xlsx-1_iEVORA_allSamples-Unnamed_1
Caption: the observed phenotypes in our IVF cohorts, we assessed differential variance, using the iEVORA algorithm3**5**  Supplementary table 5
Genes (168): KTN1, SERPINE2, HIVEP3, ERICH1, SLC9A3, WDR86, CAMK2B, MSANTD1, MVB12B, TNNT2, CACNA1C, EFNA3, SEC23A, LPIN1, FSTL4, SH3RF3, PANX3, ESPNL, CNNM4, CAPZB, GPR176, OR2H2, ZNF704, KCNH2, SERINC5, AMIGO2, GZF1, MAGI2, PIEZO1, BARX2, POLR1H, MGMT, RBM38, MTURN, ALKBH5, LHX3, TMEM204, PFAS, LIMS1, TTC7B, TUBB1, OR11H4, DAZL, CDK14, DACH1, NALF1, LRMDA, BEGAIN, SHANK2, ACOX3, PEX10, DUT, PAQR5, KIRREL1, IQCE, SCUBE3, EXTL3, MSMB, LAMB3, ATP6V0C, PRKAG2, QTGAL, XYLT1, TRIM50, EBF3, INPP5A, PDZK1IP1, SLC7A2, OLFML2B, ANXA9, SORD, UBE3C, MAD1L1, GAS2, LMCD1, MBNL2, TRIM10, PTPRN2, CEACAM19, NLRC3, MIF4GD, LPCAT1, DNHD1, NUBP2, ZNF592, HYAL1, TASP1, EGFLAM, ANO2, CHRNA4, RAB40C, JRK, CASP6, PLXNB1, SCUBE2, CLIP1, TRIM40, PALD1, HIF3A, FAM78B, CCDC171, MRTFB, TBC1D24, RGS14, PAQR7, CORO2B, MOV10L1, ZNF563, MYRF, SECTM1, GPR17, HLA-DMA, OCA2, MYLK2, TRIM29, SPSB4, SPSB1, TRAPPC9, PRDM10, PSMB8, MPP7, ARHGAP26, ADD2, CARNS1, SRRM2, OBSCN, ZNF491, EIF2B3, ARHGAP17, PNLIPRP2, SLK, DRAP1, SPATS2L, RWDD2B, UBAP2L, CYP21A2, MEF2C, CAPN15, TEAD1, SLC38A3, DIPK2A, SYPL2, MRPS33, ZFP64, HIRA, SPTBN1, LPL, BRD2, ADAM12, LIMS2, LHPP, KLHL11, MAP4, RYR1, KCNMA1, TSSC4, PDE1C, BOC, THOP1, LHX4, PPP1R37, SYT16, FSCN2, FRMD4A, RPTOR, ELFN1, HSD17B1, TP53I11

Column: 41525_2022_310_MOESM2_ESM.xlsx-2_iEVORA_uncomplicated-Unnamed_1
Caption: the observed phenotypes in our IVF cohorts, we assessed differential variance, using the iEVORA algorithm3**5**  Supplementary table 5
Genes (62): FRMD4A, IGSF21, RWDD2B, PLXNB1, SEPHS2, RHOBTB1, ANO2, TASOR2, GZF1, MTURN, TNNT2, SERPINE2, C6, INPP5A, NTNG2, COL27A1, NRROS, TXNDC5, BRD2, NUBP2, SPSB1, DACH1, HSD17B1, PALD1, MINDY3, OOSP2, MOV10L1, MGMT, SRRM2, S100A6, CCDC171, MYL6B, EXTL3, ZNF121, RPL21, EFNA3, ZNF491, RBFOX1, EIF2B3, FSTL4, ZNF416, GPR176, KLHL11, MBNL2, QTGAL, ERICH1, BEGAIN, LDLRAD3, ABTB2, CAPN15, SMOC2, RPS6KA2, PSMB8, RANBP3, CDC27, DUT, PEX10, PTPRN2, CLIP1, PARD6G, ATP6V0C, LHX3

Column: 41525_2022_310_MOESM2_ESM.xlsx-3_iEVORA_overlap-Unnamed_1
Caption: the observed phenotypes in our IVF cohorts, we assessed differential variance, using the iEVORA algorithm3**5**  Supplementary table 5
Genes (36): ANO2, SPSB1, KLHL11, CCDC171, SRRM2, QTGAL, EIF2B3, MBNL2, PALD1, MTURN, MOV10L1, PEX10, TNNT2, LHX3, HSD17B1, RWDD2B, ZNF491, BRD2, SERPINE2, PSMB8, NUBP2, PTPRN2, FSTL4, CLIP1, EFNA3, GZF1, BEGAIN, PLXNB1, ATP6V0C, DACH1, GPR176, DUT, FRMD4A, INPP5A, CAPN15, ERICH1
